Source: Rummagene, which extracts columns of genes from supplementary tables. Genes are given as human symbols even where the study used another organism, and not in the table's order.

Genes (11): ABCC8, GCK, GLUD1, HADH, HK1, HNF1A, HNF4A, KCNJ11, PGM1, PMM2, UCP2
Column: jcm-11-06020.nxml--Gene
Caption: are ABCC8, KCNJ11, GLUD1, GCK, HADH, UCP2, SLC16A1, HNF4A, HNF1A, HK1, PGM1 and PMM2 (**Table 1**)  Genes in CHI pathogenesisABCC8KCNJ11GLUD1GCKHADHSLC16A1 (MCT-1)UCP2HNF4AHNF1AHK1PGM1PMM2

Paper: PMC9604599
